Paper: PMC13521104
Gene lists read by software from the paper's tables and supplementary files (Rummagene). Names were converted to human gene symbols, whatever the organism studied; row order is not kept.

Column: mmc4.csv--Unnamed_0; mmc4.csv--gene
Genes (1802): ATP8A1, ADGRG1, COX14, PRKAR2A, MT-ND3, GADD45B, SMIM26, LMNA, SRI, MRPL33, UBXN4, ID1, MAZ, HEXIM1, H1-2, RPL36A, RBM5, KDM5A, BMAL1, MAGOH, IVNS1ABP, RNF125, ACAA2, RPTOR, POLR2I, NFATC3, ARHGAP15, CTDNEP1, CMIP, CLIC1, RABAC1, FRYL, SNRPN, TNFSF12, MYO5A, TRANK1, OTUD4, JUND, ERH, OTULIN, PGAM1, KLRC3, JUN, S100B, CD74, RLF, H1-4, SPN, DYRK1A, RPS29, BOD1L1, TOMM22, RBIS, SLBP, DDX39B, COX17, B4GALT1, ICOS, RBM8A, GTF3A, RB1CC1, SMAD4, BDP1, UHMK1, ZNF331, MYO1F, FOSL2, CDR2, HAPSTR1, SYNE1, TMSB4X, TTC14, HLA-DPA1, LYN, ATP9B, UBR1, CFL1, DCP2, PIAS1, SUSD3, C12orf57, HEBP2, NDUFA7, PCM1, SSH2, RCOR1, VPS13A, KLRK1, SESN1, TMEM59, INPP5D, RBM39, LCOR, PPIB, H2AZ1, MPC2, ITSN2, ABI3, ROCK1, SUMO1, SUPT4H1, LPP, HSPA9, FLNA, CYCS, GNG5, SP3, TKT, CNOT6L, ATF7IP, ITM2B, NR4A2, AGTPBP1, STAT4, HDAC7, SEPTIN1, DOCK8, APMAP, CHD1, HIGD2A, MT-CO3, KRT10, RPL32, MYL12B, GLS, TNFRSF25, GRK6, RPS7, SYTL2, ID2, MYCBP2, COX7A2, ARID1B, ARL6IP1, USP25, MON2, C12orf75, PPM1B, PPP3CA, HSP90AA1, PTGER4, NT5E, UQCRQ, NKG7, RIPOR2, HLA-B, CLEC2D, ZBTB38, SSU72, ARRDC3, EIF5, NHERF1, HMGN3, TRAF3IP3, RPS2, PTMA, KDM4C, TUBB, SLC15A4, STK17B, ITGAL, RNASEK, KLRC4, ATP2B4, JAZF1, MT-ND5, GAPDH, ARMH1, ITM2A, GNA13, WIPF1, CDC14A, RPL34, PBXIP1, CCDC57, PELI1, SMAD7, RNF168, MARK3, SLC7A5, MT2A, BAZ2A, FYB1, CD63, DENND2D, LIME1, MAPRE2, NDUFA12, RAB27A, SSR2, REV3L, NBPF15, MYLIP, CDK17, RAP1GAP2, PSMA7, SERTAD1, PPP2R2A, UBXN1, LEPROTL1, RGS10, YES1, EIF3A, ZFP36L1, TBX21, CAPZA1, RPL12, H1-10, ST13, PPIA, ATAD2B, NDUFB10, CD99, CAPG, YPEL5, TMF1, PJA2, CNOT2, STIM2, PTPRA, NFE2L2, EDF1, PLSCR3, ZNF683, EIF3K, INPP4A, CEBPD, EP300, EEF1D, DNAJC15, ARID2, RAP2A, RPL27A, IL6ST, PSMA6, LMAN2, COX6B1, CD40LG, CHCHD10, GK5, DDX6, ATP6V1F, CD5, SPCS2, LBH, FKBP11, EEF1G, CNOT4, CHORDC1, PARP14, USP24, FOS, CEP95, CCT3, SHISA5, PRKDC, PDE4B, UQCRB, GABARAPL2, HLA-E, PDXDC1, NUTF2, NSF, CITED2, PRF1, PRDX1, S100A6, CDC42SE2, DHX9, SERPINB1, ALOX5AP, CCNT2, CARD16, COX16, PPP1CA, N4BP1, ADAM8, HLA-DRB5, IFI6, CNBP, SPTBN1, SUSD6, ZBTB7A, NDUFB7, STX16, WSB1, YWHAH, PSMB3, GSTK1, APH1A, MT-ND1, RPL37, NDUFV2, TUBA4A, NDFIP1, MADD, RPS15, USP9X, NFKBIA, SNRPD1, KLRC2, RPSA, TMEM147, ITK, CDK13, MBNL2, PTBP3, EGR1, ANKRD36C, PHIP, VPS13C, SACM1L, HAUS3, RNASEH2B, DUSP4, ESD, SPON2, NFKBIZ, DYNLRB1, ZNF800, CHD2, AREG, HIVEP2, RNF149, PCBP1, PHB2, METRNL, SUMO2, GBP5, DDX24, SERTAD3, MIF, CCL4L2, RESF1, RPL23, SUGP2, MED10, FTL, TLE5, LDHA, LEF1, RPL3, KAT6A, FUS, TGFBR3, HP1BP3, EXOC4, FBXW5, MT-ATP6, MIDN, PPM1A, ST6GAL1, ANKHD1, MAN2A1, ZFP36, TAPBP, SPCS1, PRP4K, IMP3, HLA-A, LSM4, ZNF428, CHMP7, TM9SF3, KLF12, SLC20A1, DIAPH1, GIMAP5, RGCC, LPCAT1, STMN1, MT-ND2, DBI, ZBTB1, ADGRE5, VCPIP1, ATP5F1E, NSMCE1, SAP18, GPCPD1, EIF4A3, PPP1R7, CD226, SOD2, HNRNPU, HNRNPH1, YWHAZ, DNAJB1, PPDPF, H3-3A, YAF2, PTPRJ, TTC17, ACAP2, RASA2, H3-3B, UBE2M, LST1, IDS, PUM1, SH3BGRL, APRT, YBX1, P4HB, ENO1, NDUFB9, COPZ1, VAMP5, MAP4, RPL9, ANKRD12, CD6, HSD17B11, PPP1R10, SAMSN1, TUT4, RPL6, UXT, AIP, CCL5, RPL38, SLA, NCOR1, HIPK3, RBM33, RANBP1, RHOH, IKZF1, MBD5, CTSD, DMTF1, PHF20L1, RORC, PLAAT4, FAM133B, BCAP31, PLEKHA2, IFFO2, RPLP2, RAPGEF2, TOMM6, TMEM219, SELENOT, RAN, DDX17, RPL21, ATP5MK, ELF1, TIPARP, KBTBD2, SEPTIN6, ETFB, TNPO1, DDT, CD53, ITGAM, SORL1, GPRIN3, SERPINB9, PSMA1, CYFIP2, GSTP1, H1-3, WNK1, CD48, TAMALIN, TRAPPC10, SCAF11, SRSF3, NCR1, KDM2A, C1orf21, KAT6B, DNMT1, NDUFAB1, TMEM14B, COX7B, CXCR6, PIN1, FAM107B, RPL11, GPR171, PTPRCAP, AAK1, CORO1A, FOXN3, PAIP2, SPAG9, RAB14, RPS20, SF3B6, SKIL, JTB, NELL2, PDCD5, ABI1, CHD8, HPRT1, UBE2H, CLK1, AFF4, LY75, RPS14, TRABD2A, ITPKB, EIF3H, PSAP, COX7C, RPL14, SETD2, ISG15, ATP5F1A, SON, RPL29, PTPN4, POLR2J, GPATCH8, TSTD1, ZFR, PPP2R5C, CD69, NAA38, KLRC1, SPPL2A, FBL, C1orf162, CD160, BTG1, GZMH, CFLAR, WDR83OS, TRAPPC6A, SIRPG, CDKN2D, MDH2, JARID2, PNP, PREX1, NDUFS7, ASH1L, FGR, ZFP36L2, GHITM, SEPTIN7, CKLF, KLF2, LYST, LSM7, UBE2F, KMT2A, KLRF1, ITGB1BP1, NPM1, TSC22D3, VAV3, ATP5PD, KRTCAP2, SAT1, MGST3, RFTN1, TIMP1, LAG3, POLR2F, ELOB, HOOK3, TMEM109, KDELR1, RNMT, PDE7A, SCAF8, RPL37A, HLA-DQB1, SLC4A7, HMGCS1, ANKRD36B, POLR2L, PLEK, KIR3DL1, SSR4, GTF3C1, SCP2, PNRC1, CD44, CBLB, IQGAP1, RAB8B, SS18L2, PARP4, ABRACL, SREK1, OSTC, APEX1, CDKN1B, FAM177A1, SP140, ZC3HAV1, RWDD1, CD28, RPLP0, DOCK10, TTC39C, BTG2, EEF1A1, ARIH1, RPS9, DHX15, ARLN, KDM6A, SRRM2, CD3E, NEDD8, PCNX1, MRPL57, DNAJC1, UBE2S, SLAMF7, PTP4A2, ATP5MC2, JUNB, ISCU, TUBA1A, TENT5C, USP47, GZMA, CCL4, EIF4G3, MCTP2, PAFAH1B1, IL16, SLC39A10, DUSP2, RBL2, ARL6IP4, MT-ATP8, PET100, FOXJ3, NKTR, LCP2, DIP2A, PAXX, FKBP2, RUNX2, SNRNP200, PARK7, NDUFA2, MRPL51, HERC1, ANXA2, USP8, SMAD2, CD83, ITGA6, SLC25A5, ATRX, ERN1, MT-ND4, MDM4, B2M, LCP1, SEC24B, CAND1, MGAT4A, DNAJB6, DNAJC19, SEC61B, DOCK2, LPGAT1, SELENOH, SUCO, TIGIT, SELENOK, PIP4K2A, STUB1, ATP5MC3, MT-ND6, RICTOR, SYTL3, BIN1, HNRNPA2B1, CUTA, ETF1, C19orf53, CIAO2B, KIF13B, EIF3M, CYTH1, RPL23A, UFC1, SNRPF, TMEM14C, HOPX, PRNP, UBR5, IL7R, CCR7, AKAP13, EVL, HECTD4, PRPF38B, BRWD1, GOLGA8B, KMT2E, UCP2, PPP1R16B, SF3B1, DDX5, FHIP2A, LYAR, UHRF2, STK38, ARL14EP, BCLAF1, SNRPD3, AHR, BTAF1, EIF3F, FNBP4, DPP4, CCT7, EIF1, RHOA, LDHB, PRDM2, PHF3, BRAF, GAB3, MYBL1, ATP2A3, CHD7, RPL41, MAN1A1, SERP1, SLAMF1, ATF7IP2, SMARCA5, STK4, MT-ND4L, STAG2, HMGA1, HELZ, NDUFC2, CLEC2B, UBE2V1, GIMAP7, ARPC4, PPP3CC, MT-CYB, PLCG1, DGKD, SLC2A3, CLIC3, NCKAP1L, ATP6V0E1, ARFGEF1, DCTN3, ARPC3, MBNL1, CCR4, H2AJ, ARPC2, OST4, AQP3, CELF2, AOAH, HMGB2, TMEM50A, NUDT4, ATP5MF, TMEM243, MCUB, TYROBP, TMEM107, DGKA, NFATC2, RGS1, HNRNPF, ZNF644, HSPA5, ADAR, ADRB2, BZW1, RPS23, PGK1, CD82, COX7A2L, FAM117B, MYOM2, RPS6KA3, SOD1, KLRB1, ARF4, S1PR5, EIF3I, LAPTM5, DUT, DYNLL1, SRGN, POLD4, ZDHHC20, PKM, TSPO, CYLD, BRD2, CDC73, NOP58, DUSP16, HSPA8, DYNC1H1, ERBIN, RNF213, ZNF451, MLLT6, CORO1B, MRPS21, POLR1D, NEU1, CD7, RPS27, MCRIP1, HADHA, INO80D, ICAM2, POLR2A, PTMS, RPL13, PHACTR2, EMC4, NCK2, FAM13B, RPL39, SYNGR1, AUTS2, MAP1LC3B, TUFM, TGOLN2, CAMK4, TNFAIP8, TP53BP2, MALT1, ELOVL5, ASCC3, PYURF, SIRT1, NCR3, GIMAP4, MT-CO2, RHOC, LDLRAP1, ANAPC11, LUC7L, APOBEC3G, RAPGEF1, CTNNB1, GNG2, NDUFAF3, LILRB1, SERF2, MORC3, ARHGAP26, MKLN1, NUP210, FYN, PTPN18, TNKS2, TNF, CDC42SE1, COPS9, FKBP1A, ZNF292, AP3B1, MRPL43, ORAI1, SPG7, RTRAF, KIR3DL2, GFPT1, KIF5B, CD52, TAGAP, MAP3K2, GNAI2, SNRPG, PARP15, ADNP, ATP5F1D, TOMM7, N4BP2L2, DAZAP2, RNF10, SETX, NDUFB4, PTPRC, MRPL54, USP15, ATP5MJ, SLC38A1, HLA-DQA1, RAB5IF, GMFG, FUBP1, ITPRIP, MYH9, NR4A1, RSL24D1, PIM2, BEX3, CHURC1, COX5A, TACC1, CD320, ARRB2, LPXN, PRDM1, TCF12, LUC7L2, SSNA1, RGS19, LAMTOR4, NFKB1, SSBP4, DNAJA1, ACP1, RASSF1, TPI1, SARAF, PITPNC1, BIRC3, PLAC8, SRSF4, ZFAND5, SOX4, RPL10, SRSF11, CCNL1, JAML, ICE1, PECAM1, MT-CO1, MRPS24, KLF6, ALDOA, CCNH, ATP2B1, IER5, ATP5IF1, EMD, GRAMD1A, MAML2, REX1BD, BSG, CX3CR1, C11orf58, RNF38, ARL4C, SPEN, STK39, PPA1, CST7, CNN2, MSL2, EHMT1, EVI2B, NOSIP, LRRC8C, S100A10, RPL7, GTF2I, CHST12, UBALD2, SMARCA2, ERP29, OPTN, SYNE2, RNF7, RUNX1, MED23, WDR74, TUT7, IFRD1, MTSS1, TRIP12, ARF6, RPS18, UBB, LNPEP, CCL3, GABARAPL1, CD55, MAPK1, ZFAND3, BHLHE40, TAGLN2, PBX4, BTF3, ETS1, CDC50A, NUP153, PPP1R12A, IL32, SELPLG, CDC42EP3, ARID4B, LAMTOR1, RPS26, TMEM238, DDIT4, COPE, DDX3X, ANKRD11, HMGN1, OGA, MYC, HLA-DRA, MAFF, NDUFA13, CCDC59, PAG1, FOXP1, PHPT1, GOLGA4, SUN2, NDUFB8, STMN3, PSMB9, FCGRT, HNRNPC, AKIRIN2, UBE2B, IFITM2, ITCH, SIDT1, CCDC88C, CHCHD2, EMP3, IL2RG, CRY1, XRN1, UTRN, IDI1, GCH1, ABHD14B, GATA3, KLF13, ARHGDIB, AKT3, C1QBP, LGALS1, ADAM10, MIA3, RNF19A, ARPC5L, PPP1R15A, RPS21, RPS12, CCDC107, SEMA4D, CAST, QKI, RPS27A, FTH1, RHOG, ITGB2, TRA2B, AKNA, EPS15, STMP1, FCGR3A, MAL, METTL26, EIF4A2, CRIP2, DNPH1, HUWE1, MAP3K8, UQCRFS1, ATF3, SLC4A10, OSTF1, GYPC, BCL11B, ARID5B, PACS1, SIK3, BRK1, SKAP1, ZBTB20, VPS13B, NINJ1, BACC1, FUNDC2, CALM1, LIMD2, PHC3, MACF1, IKZF3, TRMT112, LGALS3, RAC1, CHMP1B, U2AF1, COMMD6, AKAP9, JMJD1C, ZNF207, POM121, KLF10, TNFRSF14, SUB1, SECISBP2, LTB, PARP8, TRAPPC1, CALR, EIF3G, PYCARD, ICAM3, FKBP8, ISG20, COX8A, CEMIP2, ARID1A, CCDC186, THEMIS, TMUB1, REL, RPS28, EPB41, RBM3, HLA-DRB1, RORA, S100A11, MAP3K1, TAB2, PIM3, RPS19BP1, SOCS3, PPP1R15B, TOMM20, RPS19, IDH2, BBLN, ATP6V0C, PSMC5, PSMA2, CREM, IKZF2, SPINT2, SPATA13, HSPB1, NEDD9, ECH1, LPAR6, TGFB1, PHLDA1, TMA7, NDUFA6, DDOST, TMEM123, PLCB1, TSEN54, IER2, PSMB8, PER1, ACIN1, SIVA1, MRPL10, GADD45GIP1, TXK, COPA, GPX4, RPS4X, MSN, HECTD1, FGFBP2, SCML4, PDCD4, TPR, TPP2, BACH2, ANXA6, SERINC5, TRADD, CEP78, EIF4G2, SCAND1, TNIK, SNRPD2, TGFBR2, NR1D2, ILKAP, PNISR, PIK3R1, XAF1, PATL2, ARF5, PDAP1, MCOLN2, CASP1, LRRFIP1, CD46, CCT4, WHAMM, UBL5, MCL1, LAMP1, FLT3LG, RPS3, FKBP5, COX4I1, HLA-C, SF1, RNF167, SPTAN1, HOOK2, MED13L, COX6C, NUCB2, AEBP2, SYPL1, JAK1, EID1, AP2S1, HIPK1, CD247, HLA-F, RPS17, BST2, PDIA3, NOP10, KDSR, IQGAP2, NDUFA3, ACAP1, STK10, JMJD6, RIC1, RPL24, KMT2C, NR4A3, USP36, IFITM1, RPS25, ATRAID, CIB1, KAT7, MYADM, ODC1, PRDX6, ZYX, DNAJB14, NIPBL, TPT1, PNPLA8, SGK1, ATP5PF, NUFIP2, GPR183, SFI1, MXRA7, WDR26, RBM26, DUSP1, EEIG1, HBS1L, SEC11C, RPS13, CD27, RPL31, ANKRD44, RIOK3, UBC, CAPNS1, SH3KBP1, RPS6, TOB1, GLRX, TCF7, TMEM258, GPR174, CDK12, SLC25A6, TMPO, ETNK1, HLA-DPB1, SUMO3, ARHGDIA, DOK2, AHNAK, PRKX, BLTP1, SELENOF, RTKN2, UBXN7, ROMO1, NLRC3, NSA2, TC2N, ATP11B, USP34, ZNF638, UBE2L3, SRP14, BTN3A2, ZZEF1, MRPL34, EIF3L, CXCR4, PRKCB, ARGLU1, PUM2, CHD3, H4C3, ATP5PB, NPDC1, COXFA4, ATP2A2, ITGB7, ARHGAP9, ACTN1, EML4, ANP32B, DHRS7, MBP, ADCY7, MANF, BEX2, RPL19, EIF5A, SSBP1, CDK2AP2, GBF1, PRDX2, DNAJC8, BLOC1S1, BTN3A1, NDUFB11, SNX3, IL23R, SAFB2, CD3G, STAT3, SF3B5, XPO6, ITPR2, MYO1G, STT3B, RBM25, ZBTB16, EIF3D, CLTC, SEC62, BPTF, PFN1, ZC3H12A, INPP4B, PCBP2, RAP1B, TLN1, BIN2, BCL7C, SRM, TSPYL2, UBE2L6, CTSC, CCR6, RPL13A, SLC38A2, TBCA, CRIP1, DDHD1, IGF2R, NPC1, COTL1, BANF1, CAMK1D, NOCT, RPL35, ANAPC16, IL18RAP, RASGRP1, NSD1, MARCHF6, SNRK, NAAA, TXNL4A, TPM3, STAT5B, IRF1, MYL6, SH2D2A, RPS10, VCL, CA5B, RASGRP2, ADSL, NDUFA1, HNRNPA1, NDUFB2, ABHD17A, RPL17, RNF138, CTSW, RAP2B, AURKAIP1, C18orf32, UBR2, VAMP8, KLRD1, GPBP1, RPS8, CPD, RPS11, SELENOW, CRYBG1, PYHIN1, SNRPC, CD300A, MATK, ITGB1, EFHD2, MRPL20, RPL7A, NAP1L1, TXN, SMC4, CEBPB, SMCHD1, PUF60, IER3, IL2RB, FCRL6, NAXE, GSPT1, RUNX3, CAPN2, TESPA1, RALGAPA1, THOC3, HMGN2, ATP5MG, APOL6, ARAP2, PRSS23, ATP5MC1, LONP2, CEP85L, NASP, AP1G1, CSNK2B, BAZ1A, ELL2, PRMT1, DRAP1, CASP4, OXNAD1, RPL36AL, STOM, OCIAD2, MRPL41, HSPH1, ACTN4, ACTG1, UBA52, PRDX5, PSMB6, KLRG1, IFNGR1, FOSB, SRSF10, RANBP2, CCNI, IL21R, GUK1, SATB1, PRRC2C, TBCC, PABPC1, PLP2, RPS3A, CYBA, GLG1, FAU, YBX3, RNPC3, NIBAN1, NAMPT, ZEB2, SMAP2, ERGIC3, ATP5PO, GNB2, TFDP1, RPL22L1, NDUFA11, GPSM3, DOCK11, COX5B, UVRAG, RPS15A, TNRC6B, SOS2, PRKCQ, CSRNP1, SASH3, UQCR11, SNRPB2, PICALM, RPL22, GPR65, R3HDM4, RPL28, RPL10A, RNASET2, SSBP3, TTC38, PRELID1, UQCRH, NPEPPS, MYDGF, CTPS1, EIF3E, TAF10, RSRC2, RPL4, PKN2, RBM6, PDE4D, HCST, ZNHIT1, UBQLN1, PPP4R3A, TOX, PMAIP1, RPLP1, NME2, SMG1, VMP1, RCSD1, NAA50, GIMAP1, RPL18, SNU13, PTCH2, KLF3, ZNF10, SLFN5, LY6E, CCDC85B, NHP2, ATP5F1C, PSME4, PRKCH, SRSF2, BIRC2, MEPCE, CEP350, SIPA1, SAMHD1, COX6A1, CRTAM, ATP6V1G1, FNDC3A, PLEC, RCAN3, MZT2A, HERPUD1, DDIT3, GLIPR1, MYL12A, TNFAIP3, RPS5, ASCL2, ATXN1, CD37, PTPN22, SLA2, CYTIP, GNLY, INTS6, CERK, GCSAM, VSIR, ARB2A, DPYD, CMC1, ALKBH7, MPZL3, WBP11, CREBBP, RABGAP1L, GGA2, SAMD3, NIN, CXCR3, LSM3, ODF2L, CTSA, NFKBIB, ZSWIM6, SH3BGRL3, IL18R1, SCAF4, RPS4Y1, TPST2, PI16, BAX, NCOA2, EZR, CUL3, LTK, LRBA, TNFRSF1B, RAC2, MZT2B, TRIM33, ANXA1, SNRPB, FAM117A, TOMM5, FBXW7, SRP9, MICOS13, RPL5, H2AX, ANP32A, ATXN7, SFPQ, DSTN, SEPTIN9, FAM53B, UQCR10, DAD1, PSMD8, RPS27L, LITAF, NLRC5, RNF139, ESYT2, BIRC6, MARCKSL1, CD81, HINT1, ATM, PRRC2B, REEP5, EEF2, PDZD8, RPL26, RC3H1, FAAP20, RPL27, VIM, MICOS10, RSL1D1, CSTB, RBX1, TASOR2, PPP1R2, RPS24, USP3, TRAT1, GSK3B, GZMK, TMSB10, RBM38, PFKL, PRR5, BEX4, AP2M1, XCL2, SMDT1, DENND4A, F2R, ATP5ME, GYG1, YPEL3, MAP4K4, TSC22D2, EIF2S3, PSME2, NOP53, RPL35A, ANKRD36, FXYD5, PCSK7, ATP6V0B, PHB1, P2RY10, RPL18A, IL10RA, SH3YL1, RILPL2, CISD3, SHMT2, PNN, GABARAP, PIM1, RPS16, HSP90AB1, UBR4, NDUFS5, OGT, GPI, S1PR4, PTPRE, PPP1CB, PDE3B, INO80E, GOLGB1, CD3D, PSIP1, PLCL2, IMPDH2, PSMB1, PSMB10, RASA3, PPP1R18, YTHDC1, PIK3IP1, SEC11A, PGLS, VPS37B, MIEN1, GNPTAB, TMED2, TRPM7, RACK1, CASP8, DUSP5, YWHAQ, CENPC, RNF181, TRIR, SELL, ARL6IP5, RPS10-NUDT3, PFDN5, OAZ1, XBP1, NFAT5, TXNIP, GZMB, ANXA5, TUBB4B, NLRP1, LSP1, KANSL1, POMP, FCMR, LSR, RPL15, TBCB, ARPC5, NDUFS8, ANKRD17, SRSF5, TRAPPC5, LMBR1, SENP6, PSME1, NACA, GTF2A2, S100A4, CORO7, POLR2G, PEBP1, ZBTB44, DENND4C, RPL30, ITGA4, RPL8, DEK, EEF1B2, JMY, TMEM230, S1PR1, IER5L, IFNG, CCSER2, TUBA1B, RPIA, USP11, SQSTM1, PRR13, ACTB, FIS1, SPOCK2, MAN1A2, CCDC124, GZMM, CHD4, SRSF7, LAT, RSRP1, SEC61G, BCL2, MYO9B, RHOB, RPL36, EOMES, ST3GAL1, CDKN1A
